Paper: PMC10565316
Gene lists read by software from the paper's tables and supplementary files (Rummagene). Names were converted to human gene symbols, whatever the organism studied; row order is not kept.

Column: jitc-2023-007288supp002.xlsx-Figure3E-CellType; jitc-2023-007288supp002.xlsx-FigureS5F-CellType
Genes (7): C7 C9 C5 C3 C2 C6 C4A
